Source: Rummagene, which extracts columns of genes from supplementary tables. Genes are given as human symbols even where the study used another organism, and not in the table's order.

Genes (5): OGFOD1, HERPUD1, SLC12A3, GNAO1, NLRC5
Column: 12863_2021_996_MOESM2_ESM.docx-0-Gene_Name
Caption: coverage and chromosome distribution revealed differences in mapping density across different chromosomes, with chromosomes GL19**2**  Additional file 2: Supplementary Table S2. New transcript prediction statistics

Genes (29): GALNS, PDE4A, NCF1, GLG1, MYBL1, RASD1, C12orf56, ANXA3, UCHL1, RANBP9, PTP4A3, STEAP3, RCAN1, TNFSF12, CYSLTR1, EGR1, EPCAM, FOS, ARHGAP21, IFI27L2, SERPINB10, FOSB, ENG, CLIC4, SPPL2B, COL2A1, DUSP22, AZIN1, UNC119
Column: 12863_2021_Article_996.nxml--GeneName
Caption: 705 differentially expressed genes in the A vs B comparison, 533 were upregulated and 17**2**  Differentially expressed genes meeting the threshold of low false discovery rate (q < 0.05) and |log2 fold change| > 1GALNSNCF1GLG1C12orf56AZIN1RCAN1RASD1CYSLTR1EGR1RANBP9UCHL1TNFSF12SERPINB10SPPL2BPTP4A3FOSARHGAP21FOSBIFI27L2ANXA3CLIC4COL2A1DUSP22EPCAMPDE4AMYBL1STEAP3UNC119ENG

Paper: PMC8555103
